Source: Rummagene, which extracts columns of genes from supplementary tables. Genes are given as human symbols even where the study used another organism, and not in the table's order.

Genes (5): IL6 CXCR4 GAPDH MEF2C PECAM1
Column: fcell-08-593653.nxml--Gene
Caption: were provided by Jiancheng Bioengineering Institute (Nanjing, Jiangsu, China). The primers (sequences shown in **Table 1**)  Primer sequences for RT-qPCRPECAM1CXCR4MEF2CPGE2TNF-αIL-6IL-8GAPDH

Paper: PMC7786183
